Paper: PMC12599416
Gene lists read by software from the paper's tables and supplementary files (Rummagene). Names were converted to human gene symbols, whatever the organism studied; row order is not kept.

Column: jpis-55-383-s004.xls-jpis-55-383-s004-Unnamed_8
Genes (106): LST1, CYP21A2, MUC21, DNTT, PIK3AP1, SNX3, SMPD2, PRRT1, MICB, C4A, DDR1, PSORS1C2, EGFL8, CYP2C18, ELOA2, LCOR, HLA-C, SLC14A2, LOXHD1, CRTAC1, ACSM6, AK9, RNF5, SCML4, MCCD1, TM9SF3, LY6G5B, TRIM39-RPP21, AIF1, C6orf136, SKIC2, TRIM39, PRRC2A, DDX39B, DHX16, CCNJ, C6orf15, PIK3C3, DDAH2, CC2D2B, NKAPL, MDC1, PHF1, ZNF518A, BLNK, POU5F1, DDO, PDSS2, VARS2, OPALIN, HELLS, CEP57L1, AGER, HSPA1B, MICA, PPT2, APOM, TCF19, FNDC3A, TLL2, TUBB, C4B, GOLGA7B, CD164, CDSN, SETBP1, CYP2C19, ALDH18A1, HLA-E, SESN1, IER3, BAG6, BEND3, ATP6V1G2, SORBS1, CUTA, NRM, HLA-DMA, MICAL1, PDLIM1, PSORS1C1, RPP21, CCHCR1, CCN6, ZBTB24, SLC22A16, TRIM26, LGI1, METTL24, ZKSCAN4, HLA-B, KIFC1, TNXB, PBX2, FLOT1, NCR3, NFKBIL1, MUC22, SEC63, SYNGAP1, PPIL6, ATF6B, SLIT1, SFRP5, SFTA2, BRD2

Column: jpis-55-383-s005.xls-jpis-55-383-s005-Unnamed_1
Genes (1679): LAYN, HOOK1, MRPL48, COTL1, KPNB1, TMEM65, MTIF2, WLS, CCNA2, POLR3G, ELMO3, POP1, ANPEP, H2AZ2, PLAUR, SPATA6, CMPK1, SAXO5, METTL3, CARD8, C3, SMAD4, KPNA4, CTCF, SHROOM1, MIS12, KBTBD2, SIAE, TRNP1, MGA, FAM234B, LRRC70, SMAD6, OAZ3, RLF, MPI, NOMO3, SCAF4, TOP2B, SPA17, RETN, NDUFA13, MTA2, AMD1, TRAPPC6B, ARSB, GAS6, APOBEC2, RFLNB, ZNF785, HAAO, FLRT1, POLI, CTSW, METAP2, NUTM2G, MFSD6, ARMC6, TIPE2, JUP, KIAA1671, SDK2, APCDD1, HLA-B, ICOS, SLAMF6, NCBP3, CCDC170, ZNF746, PIWIL4, MICAL1, PIGM, WHAMM, FCER2, TMPRSS3, AUH, NOA1, NTAN1, ASB13, MED21, ZNF32, MPHOSPH6, UNC13B, FZD1, TMEM245, SNORC, SHC1, WIPF1, ZNF638, ARL6IP6, TP53INP1, MLC1, PSRC1, FBXO6, GALNT10, ERICH1, ZNF775, TCF12, ZNF845, ABCB1, ZNF581, SMAP2, RPLP0, DNAJC11, NUAK2, ZNF324, ADAM17, TRPV6, ATG4B, KDM8, NECTIN1, RBM27, SFI1, AIRE, ATP5MC2, INIP, GK5, RANBP10, NME1-NME2, HBS1L, WEE1, USP45, SAR1A, GDAP1, COX7A2, UBALD2, TWF2, NUDT12, RARG, COX5A, C16orf86, PHYH, ZNF43, RAB7A, TP53RK, PRSS16, B3GNT8, IL12A, EPB41, ITFG1, GALNT6, ARMC5, DPH2, TUBB1, ERVH48-1, MTO1, PSMD2, FAM209B, ZNF496, ZNF772, IFITM10, ADAMTS1, TSLIG2, LARS2, ZNF75A, BAG1, HORMAD1, KCTD15, PLEKHO1, AKAP8L, TNF, FSD1, SENP2, MYO1F, EXOSC5, AMIGO2, FOCAD, TRAPPC11, ZNF212, SACK1G, PDZD7, JAKMIP2, TMEM39A, FAM8A1, TARM1, STN1, TTC21A, DCTN3, HIBADH, MIER1, POLA2, TOX4, SMAGP, TCL1A, MCFD2, SDAD1, CEP290, TDRD12, BFAR, NAGA, UBFD1, TATDN3, RFC2, TPBG, ZSCAN25, CRCP, DDX24, STMP1, PIGV, TMEM62, ERH, CCNDBP1, NGRN, TCTN3, GFOD2, KCNS1, SBF1, USP33, SLC12A1, FNIP2, TCF20, SLC12A9, AKAP1, B4GALT6, KRT36, ZNF614, CCDC90B, SERINC2, PRR22, RGS3, CWF19L2, C1QC, SLC7A10, C1orf52, KDM4B, ZNF627, PLAT, PGAP3, ACBD4, SPIRE2, GCA, DPY30, TMIE, RAB38, ZNF568, SARAF, HOXB2, ZNF880, ENPP2, ZNF688, REL, MCEE, SLF1, CAMSAP3, NR1D2, MYO1G, SETDB1, SARDH, PIEZO1, PYROXD2, KIF27, SSH1, MCM5, SERPINB1, PHGDH, SPINT2, NABP2, RFTN1, TBX6, APRT, MAP2, MRPL18, ZNF623, MPDU1, CNN3, NLE1, PDE4D, AGFG1, SON, GNB5, H2BC11, SETDB2, ZNF438, CC2D1B, KMO, PIP4P2, SPCS1, CTPS1, MUSTN1, TRADD, TBC1D5, FAM209A, DDX49, SORBS1, LARP4B, IGHMBP2, ATF5, MMS22L, HS6ST1, ZNF721, HOXA2, HS1BP3, FAM193A, ASL, DEPDC7, ARHGAP20, PPDPF, CORO6, DNAAF5, SEH1L, PTK2B, MRPL41, SECTM1, NEURL1, ODAPH, NAV1, ZNF200, PDZK1IP1, FCF1, PKD2, TXNRD2, TNFRSF9, NDUFC1, FLII, ARL2BP, PHF13, TNK1, FOXRED1, ERI2, NANS, MRPL12, UCN, MED29, SLX9, FCGR3B, RAB11B, STIM2, SRP19, HOXB3, HSP90AA1, KLHDC9, SAPCD1, SRP14, PBX4, SIRT4, ZZZ3, KCTD20, USP22, RFNG, GEMIN6, HEATR5A, CCDC18, MCHR1, RDM1, MPHOSPH10, ST7, MORN3, CORO2B, MZT2A, ACCS, GMEB2, ZNF143, SMC1B, PTPRF, MED10, ZSCAN21, SPECC1L, CCNL2, STAG3, C3AR1, LRRC37B, CTDSP1, BACH1, STAT3, HSPA4, C17orf107, TTC39C, RABGAP1, H2BC12, ZNF485, ZNF669, GAL3ST4, MEI1, STIM1, AP2M1, HTR6, HOXA3, TALDO1, STIL, TMSB10, CNOT12, PPIA, GABARAPL2, TCEA1, COLEC12, CSTB, POLR2B, ZNF160, YBX3, TXNDC5, NDRG1, REEP1, ENDOV, PITPNM3, FAM161B, USP16, KAT2B, SDC4, TRIM65, SEPHS2, ZNF253, SREBF1, AMH, FRRS1, RBM15, CD80, ELOA, KDM6B, MCM3AP, ME2, IER5, MRPL21, BCAS4, ICAM2, TPPP3, ZNF205, ZNF333, FBXW8, CCND1, CCNE1, FIBP, FAM117A, JRK, KIF26A, CSGALNACT1, AP3B2, SLC17A5, SP2, FOXK1, GATB, L3MBTL3, MLEC, PHC3, ZBTB34, C2, ZNF33A, SIN3B, CNPY4, IL11RA, SLFN12, SLFN13, RANBP17, HOXB9, MMRN1, CYREN, AKNA, TLCD3A, H3-3A, RAB10, RTRAF, LAMTOR5, HBZ, MCC, TNIP3, SCGB3A1, PIGC, TMEM59, EPB41L5, MTMR3, ESAM, EPC2, CSNK1E, CHPT1, ZNF394, MEGF9, TAPT1, SYNM, HSH2D, AGBL5, APOD, ID2, ATXN10, TNPO1, RABAC1, SC5D, ZNF519, HACD4, ZNF506, RALB, CNTROB, CFAP92, KMT2E, TRDMT1, HSP90B1, ZNF404, TBC1D13, SRD5A3, ZHX3, ANKRD13C, MYBPC3, POLR2A, FTL, KISS1R, MFSD11, HHEX, CSK, CEP15, DENND5B, FAIM, HCAR1, SLC35D4, ZBTB21, CACNB4, QSOX1, SCN5A, WDR17, SFMBT2, CMSS1, CC2D1A, MCUR1, LPIN1, ZPR1, ZBP1, CTSK, SLC12A7, DENND6B, TNFSF14, ZNF141, ATP6V0D1, ACSS3, AIDA, PRRG4, CCDC32, SKP1, BCCIP, MIA3, FURIN, UBE2L6, NKG7, SETD6, SLC16A7, ZNF827, PEX13, AP1M1, ILKAP, KLF6, MED8, BCL3, KRT5, ADCY9, MRPL49, SPATA32, METTL18, TAC3, MLLT6, CASP1, TMOD2, PGM2L1, BAD, HMGCR, UBAP1, H2BC9, SIGIRR, SLC6A9, ERLIN1, GGA2, ZNF189, ZNF517, AGAP6, TENT5C, JAZF1, SIRT2, SRPK1, ZNF219, NXT1, HLA-G, BMP8A, KDM1A, H4C12, ITPKC, ANAPC1, DRC3, IFT54, FAM241A, NAA15, CSAD, MIOS, PEX12, IFT52, SEC31A, FYCO1, RASL10A, NOS2, SLC22A23, CASP5, TBC1D9, PHF11, FCHO1, MRPL27, IFT57, AKAP11, SLC7A1, MPND, NECAP2, DENR, ATXN2L, PURB, SEC22A, EXOSC8, PTPRE, TCP11L2, LPIN2, LAMP5, ATF7IP, CREBZF, HLA-DQA1, HNRNPA1L2, PTGDS, CEP83, UQCRQ, ERCC2, NDC80, ATP13A2, HSPA12B, CSKMT, SEC14L3, SLC25A15, RALGAPA1, ADM, AURKB, FCER1A, MED24, DNLZ, NISCH, FRY, MEOX1, MIF, NME4, ZSCAN18, HOXA9, SCNN1A, TMEM79, ZNF248, LAPTM4B, SPATA2L, PADI2, CCDC3, SPDYE1, ZSCAN9, PHF20, IFT88, TTF1, SHKBP1, MYO15A, PRPF6, RBM44, LITAF, SYT3, SNF8, SF3A1, SLC12A6, LOX, DNAAF11, RAD51, SEMA7A, ZNF341, FOXQ1, DNM1, FANCA, UBN1, B4GALT4, FOXO1, CNRIP1, CMTR1, IBTK, CCDC77, CRYZ, SLC1A7, ERMN, TMEM256, GALK1, CCDC86, FANCD2, AKAP8, ZBTB12, TNFRSF25, MRPL40, SNX32, ZNF350, UHRF2, MED28, SHPRH, ZNF837, ZNF416, NDUFS7, PHF10, POGLUT3, INPP5J, ZRANB1, ZNF436, AIRIM, ARID1A, SRF, BICD2, SIRPD, LMO2, RDX, MTMR4, HBM, SIKE1, KRTCAP2, IKZF1, MGAT5, CERT1, NSD1, CASTOR1, CCDC17, AKIP1, SLC5A2, NTPCR, ANP32B, IL15RA, MYCBP, LMTK3, TMEM60, ATP5PB, SRXN1, RETREG3, CCNB1, GARRE1, SRSF4, KCNJ15, COX11, METTL14, NOM1, SNX24, RAB29, ESR2, SOS1, DDX5, MLH3, RELA, SLAMF1, MDM4, PLAAT1, HDC, IL1RN, FGGY, UFSP1, TDRP, PNPLA6, KCNK7, CXCL8, ENO3, TMX1, IL18R1, ERCC6L2, COPS3, METTL25, SERPINB8, MOB3A, VPS4B, AHSP, HERC3, POLG2, ERCC8, EPN2, TMEM242, CMTM3, TEKTIP1, SCRT2, HMCES, TRAPPC1, DNAJC28, PELI3, FOS, MINK1, KLHL31, KLHL26, ZNF91, GFOD1, HPCAL1, TCF3, POLE3, SLC15A2, UBE2J2, CNTRL, ZYG11B, KIF5B, LONP2, LIPA, ARRDC1, CAV1, ZBED6, FIRRM, TMEM70, PUM3, MTFP1, NADK2, FAM167B, TBL3, KCNJ11, ZNF3, TMEM107, WNK2, CLMB, PLEC, ARHGAP11A, PLPP1, LRRC61, C9orf85, FSAF1, SSTR3, IVD, SPPL3, BAHCC1, CACNB3, TBC1D14, COMMD1, COL1A1, METAP1D, PRR4, SPOP, C6orf120, HEXA, COX17, RFK, CERS6, EPB42, ACD, IL23R, MYLIP, REM2, CRYL1, GMPR2, RUSF1, HSD17B11, PLBD1, LRRC69, TNFSF13, SEMA4A, HYI, SOX8, RMC1, FAM169A, HIPK3, GM2A, TAL1, SLFNL1, ELL2, TOB2, FSIP1, IGFBP3, ALPL, NBR1, ZBED5, RASA2, AP1S1, HADHA, JMJD7, SCP2, SIDT2, MED13, LRRC4, GDF15, MRPS34, SAT2, HSP90AB1, ARL3, SCAMP2, SSC5D, FBXO32, TMEM80, MIIP, RIC1, POLR3B, WRNIP1, ZNF566, KDM4A, CHPF2, MTHFD1, C14orf93, PROB1, LASP1, ADK, MYBL1, UBE2Q1, LARP7, INAVA, DCPS, SENP7, HLTF, KCNH8, SRR, ZNF385A, TPM1, ARHGAP19, MAP3K14, SOAT2, ATPAF1, KIFAP3, IKZF3, ZNF16, MFN1, NDUFAB1, C2CD5, H3C6, RANGRF, ZNF467, SLC9B2, G3BP1, TONSL, UGP2, C1orf162, SCAF8, SSR1, MLLT1, ZNF195, NGLY1, CWC25, ZNF302, FCRLA, ZNF823, ZBTB14, GADD45B, FCER1G, MOB1A, PIK3C3, NHLRC1, MRPS33, KIF24, POMZP3, MATCAP1, ZNF254, DCP1A, H4C5, IER2, CBX1, ALOX12, CCDC66, NKPD1, FAM184A, OAT, SNRNP40, NDUFV3, KLHL8, CX3CR1, TSSC4, EVI2A, FGFR1OP2, ADAM15, ARID3B, AIMP1, GRINA, IGSF9B, INO80B, CCDC7, KLC3, PRR14L, ST14, GATAD2A, ZNF684, SLC7A5, SELENOW, ZGRF1, HEATR3, GNG2, SP4, VRK2, FCGR2B, JAM3, IFNAR1, PEMT, NARS1, AP2B1, DDX54, HBG1, APLF, N4BP2L1, ASPRV1, GMPPA, STAMBPL1, SEPSECS, HAUS2, ZDHHC1, PKP3, SETMAR, PYCR2, MCM9, UBE2R2, CCL5, ZSCAN29, TOB1, SH2D2A, ANO8, USP48, ZNF367, ATF6B, NRAS, HAGH, MAP3K2, TTL, ERP27, GLB1L2, CASP6, DCLRE1A, SEC14L5, HOXB4, RBM39, CSTA, C2orf15, ERP29, HAT1, HECTD1, UBL7, GALM, ATP6V1C1, EXOC4, TMTC4, GNE, TP53I3, ING3, METTL21A, SERTAD3, TG, TMEM92, SLC7A11, KRAS, NANP, PM20D1, HILPDA, CARD16, ARID2, KRABD3, LRRC3, ANKLE1, AKIRIN1, RGS14, TAOK3, ZNF784, ATG16L2, HMOX2, CCND2, VKORC1, ARHGDIB, ZNF573, CAPRIN2, SETD1B, MCM7, COG7, MMP28, RAB33B, NAGLU, ZNF585A, EEF1AKMT1, QNG1, GAS2L1, ARL4D, ATRAID, SDCBP2, SACK1D, ATAD2B, TMEM33, FAM151B, SLC9A9, SLC6A12, RAB8B, FZD7, SNRPF, NDUFAF8, KCNT1, CACNA1D, CR2, PIK3C2A, MLF1, PPP1R13L, TBC1D12, MBOAT2, TTC13, ACOT7, POLR2M, ECPAS, MRPL46, COQ2, RGS10, TAP2, PLA2G4B, HSPG2, NAA20, TYSND1, FPGT-TNNI3K, SPTA1, MRPL13, C1D, KPNA6, ADAMTSL4, LSMEM1, STARD3, BACC1, HELLS, SDHA, MLX, PROK2, IGSF8, API5, HM13, TPRN, VWCE, DNTT, CYRIA, FYRD1, SMARCD2, ATP6V0E1, HACL2, ABLIM1, EEIG2, SATB1, TTLL12, MLLT11, NREP, NOL6, MRPL28, SPAG4, ZNF497, SGCE, ZNF513, DNAI7, PFN1, NAT9, CUL1, EPB41L4A, HAUS4, SDHAF3, ZNF598, APOBEC3G, PNMT, POMT1, CBX6, UCP3, ATF4, MED12L, NOL3, SCGB1C1, NUGGC, HERC1, ZNF281, HLA-C, SOD2, NUBP2, ATP10A, SCAMP5, NCOR2, CUTA, TAMM41, KNSTRN, SSH2, RAVER2, NOB1, PSMG2, ZNF804A, FNTB, PTGS2, GET1, H3C10, STAT4, SPAST, ARG1, FXYD2, RACGAP1, FXYD5, SEMA3A, GATA2, NDUFAF7, SLFN5, ZNF682, ZNF846, RAVER1, B3GAT3, MRPS30, FAM13A, TRAK2, UBQLN1, MUS81, ARHGAP5, MX2, MIPEP, MYO9B, ZSCAN2, KIR2DS4, NIPSNAP1, DRICH1, SERPIND1, ZNF35, FBXL6, ACAP1, GRK4, RBM17, SOX15, UIMC1, ATXN1L, DERL3, NOD2, PSME4, PNMA2, CALHM1, UBAC1, TSSK6, HLA-DQB1, ASAH1, CENPU, HLA-DRB1, SCO1, RPRM, TNPO3, ERP44, PODXL, LPCAT2, ETNK1, EXOC7, AQP3, KLRC3, GAS1, MRI1, KCNAB3, GSPT1, SPIRE1, CTSS, CNOT4, POGK, ELF3, PLAC9, TOP1MT, RABGEF1, PMF1, RABIF, PLAC8L1, RBM33, NKD1, RBKS, EPM2A, KLF5, ZNF707, IL7, EVPL, TNKS, SCAND1, JARID2, ZNF93, SEMA4B, ATP13A1, DCTN5, SYPL1, MMP9, GAS7, CHEK2, COPRS, ZBTB18, TRIM66, C6orf136, PHKG2, HSD17B8, LMAN2L, KLHL3, ERVK3-1, ARRB2, HSPBP1, ASPHD2, MARF1, FERRY3, CST3, MFNG, PLEKHG4B, NAAA, PIP4K2C, TAS2R20, RAE1, ERAP1, TBP, TARS3, CSRNP2, BAK1, TMEM39B, TCAIM, CATIP, FHL2, OARD1, TXNL4B, SRPK2, SRBD1, ARHGEF18, SUDS3, WRAP53, KLHDC1, RGS2, HNMT, ZNF19, HOXA1, BIN3, SRSF7, PODN, ZNF484, USP37, NAPRT, DDX59, HAUS6, SINHCAF, EIF1, HEG1, UBR2, ARL4C, GGPS1, RCVRN, PROSER3, C2orf68, SCN3A, PIP4K2A, GNB1, DDX60, RASSF1, CSNK1G1, COQ6, NICOL1, ANKRD16, C1orf54, NR6A1, SCRN3, PLCG1, LATS2, ANKLE2, TTYH3, HEATR5B, VIL1, PGPEP1, CCDC57, PRR29, SIAH2, SLAMF7, MTERF4, IL10, PLEKHG4, SCCPDH, MPHOSPH9, H2AC25, ZNF358, GRHL1, TPST1, USP18, CTSB, POLL, AKIRIN2, KIAA0586, G6PC3, HOXA5, UBE2L3, RBBP8, NIPSNAP3A, BRPF3, EP300, TAS2R14, ZNF740, FHOD1, CCDC200, ERGIC3, TXNDC15, FASLG, MCTP1, SKAP1, B3GALT2, ZNF134, ASAP2, ZNF263, FBXO40, TMEM248, KLHL36, BABAM1, SSBP2, ZNF544, SNRNP27, HNRNPLL, TPK1, FAM32A, CNST, DENND6A, FXR2, CCDC59, DOK2, TAMALIN, STK16, N4BP2L2, USP36, LIAT1, RALGAPA2, HNRNPF, REEP5, DNASE2, MPL, BIRC3, DDX39B, ATP1B3, RAP2A, TRAPPC13, RFWD3, ENO1, TYW1B, MEX3C, HYCC1, NELFA, ALS2CL, SLC6A13, CNGA4, NDUFS5, POLR1H, PROSER2, ALOX15, ZBTB38, TBCK, IGSF10, GUCY1A1, KATNBL1, SSBP4, ERBB2, TCF25, MYL4, ZNF181, ZNF334, SKOR1, ZNF773, CNIH2, ELP3, SRP68, KDM3B, SGPL1, UBE2J1, SGK1, ANKRD9, SNRPC, SIRT5, RBM23, CAPNS2, CABIN1, RASGRP3, RERE, PHETA2, PKDREJ, IDNK, ELOVL5, LDAH, CCDC24, FOXK2, UNC13D, CXCR2, FRG1, CBX5, LAP3, ZNF792, TCTN1, C19orf47, LMNA, HPS5, AIMP2, PLK2, EVI2B, ZBTB1, ATP6V1E2, ST6GALNAC6, CREB1, HIVEP3, COQ4, COMMD5, CFAP119, AFG2A, HAS1, FBXO7, TMEM204, SLC12A2, MED25, RAD50, ARF5, ELOVL1, PNMA1, FOSL2, FAAP24, ARHGAP22, NOL9, FANCE, NSMCE3, USP40, C2CD4D, MRPL35, MN1, IMPG2, OBSL1, SPEG, RAB3C, ZNF518A, TXLNA, MRTFB, ING5, PSTK, SMDT1, TRAF3IP3, COL18A1, SEC23IP, POLE, SLITRK5, TXNL4A, SS18L1, SLFN14, ELL, SH2D3A, GGCX, SRRM1, ZNF362, TMEM71, NLRP9, SOX7, C8orf58, TUSC3, SETD1A, COBLL1, ARRDC3, RBM12, HBQ1, TMEM63B, GYS1, EPB41L3, MAP3K3, TMEM259, CBLL1, IL17RA, ZNF875, POC5, MGP, ADD1, LEF1, PLEKHA6, SLC67A2, ABCA3, FABP3, SSRP1, PIP5K1B, PF4, REC8, CBLN3, PUS7L, AP1B1, ZNF805, ZNF578, DENND1B, CCDC167, CABP5, PHF5A, CATSPER1, APBB2, SCNM1, SMAD1, ARPC1A, KLC2, CMC2, MMACHC, TARDBP, IL4R, SENP3, BAG3, ZNF7, IL2RB, VIM, KCNK6, KHK, HOXB7, SNX21, SCFD1, RAPGEFL1, AK3, FADS3, PRR13, MED11, ZNF655, KCTD11, AP5B1, SNX25, FAM184B, TMEM45A, TDP2, TEC, KCNK13, ASCL2, MZT2B, ARHGEF28, ATP2C2, TSLIG3B, ILRUN, CCDC28A, SLC49A3, TBKBP1, AURKAIP1, SBF2, TAP1, TARBP1, MPV17L2, SOD1, CCL25, ATP8B4, CBS, CORIN, ANKRD55, AIM2, COX15, HFE, BIN1, TRAPPC14, RASGRP1, MYH9, GDAP2, APPL1, ZNF624, MEN1, SHLD3, HSPA1L, GABRD, PHF20L1, PTCRA, HIRIP3, MRPS2, CTSO, NAPA, PHAX, TARBP2, HDGF, ZNF771, SETX, ZNF268, SERTAD1, PHF23, ASPH, MOGS, POLE2, AUP1, HLCS, C16orf54, KLHL7, PLSCR3, MPPE1, SLC22A17, UFSP2, ZBTB17, STAU2, AZIN1, CTSA, SLC17A3, CCDC42, SUFU, ECRG4, ULK4, ARID4B, EIF4H, NPTX2, ZNF410, RARRES2, NACAD, POLD3, AMACR, FKBP2, UBE2I, FLCN, ZNF574, SERPING1, KATNB1, PTPN7, HAPLN3, ATE1, RECQL, SASH1, PSMG4, USP14, IL1RAP, MINDY3, MTX1, ARHGAP23, IFI16, BCL2, DMAC2, RAP2B, F2RL3, ZNF726, NRG1, FBXO44, APOBEC3B, MGLL
